Paper: PMC11664110
Source: Rummagene, which extracts columns of genes from supplementary tables. Genes are given as human symbols even where the study used another organism, and not in the table's order.

Column: amep-15-1231.nxml-Table_1-Speciality_Training_Year
Genes (6): ST7, DENND2B, SDCBP, CRYBG1, CD82, MMP11
